Paper: PMC11581856 (part 1 of 2)
Gene lists read by software from the paper's tables and supplementary files (Rummagene). Names were converted to human gene symbols, whatever the organism studied; row order is not kept.

Column: DataSheet1.xlsx-Supplementary_Table_S9-Supplementary_Table_S9_AML_specific_IRGs_identified_by_immune-related_DEGs_between_AML_and_normal_WB_samples_in_the_TCGA-GTEx_cohort
Genes (795): SFTPD, CMTM2, HSPA4, HLA-F, RAET1G, NFATC3, HAMP, TCF7L2, BMPR1A, KLRC3, BMP6, TLR2, THRB, GBP2, FABP3, LTB4R, NR1H4, PTGER3, RNASE7, TNFRSF1A, NRP1, EGFR, TRIM5, GDF2, SEMA6B, DEFB1, PTH2R, IL17A, FABP2, LTBP1, REG1A, PAK6, ANGPT1, S100A9, AGRP, FGFRL1, GKN1, KLRK1, SPP1, FCGR3B, ACVR2A, NR2E3, BACH2, TGFB1, KITLG, THBS1, TUBB3, PSMD1, PIK3R1, CD79A, FGF8, DEFA6, HSPA1B, TRAF3, TNFRSF10B, LTA, APLNR, TMSB4Y, TSLP, CCR4, NCOR2, S100B, VAV2, RLN2, HLA-DOA, CD8A, IL4, PDIA3, SST, FAM3C, PSMC6, PTGDR, GLP2R, FAM3D, GCG, TLR4, MAVS, MARCO, GPR17, LOC102723407, SFTPA1, NFYB, NCR1, IL21R, IL22RA2, PGF, CLEC11A, STAT3, NPPA, ACKR2, KLRD1, CXCL12, OLR1, PDK1, BMP1, IL12A, NOX4, MMP9, PLA2G2A, TSHR, NOD1, KDR, LTF, PDIA2, PRL, IL12RB2, RNASE2, SEMA4A, IFNGR1, OPRK1, GRAP2, CREB1, LIFR, NEO1, HCK, CCL5, NFKBIB, HNF4A, CSF3, FGFR3, C5, CBLC, SEMA4B, PSMD11, AVPR2, UBR1, GZMB, PGLYRP4, IFNGR2, FLT3, HSPA6, PPARA, CD3E, TYROBP, SLC11A1, CRH, PRKCA, ORM1, SBDS, PTPN6, ABCC4, CALCA, CD8B, CRHR2, ORM2, BMP5, INSL3, RXFP2, CD22, MDK, CRABP2, TMSB15A, CD247, RFXAP, IL1R2, KNG1, CNTF, CSF3R, CARD11, KIR3DL2, AIMP1, CXCL11, CXCL8, SCGB3A1, CXCL17, TNFSF12, VAV1, IL13, DKK1, GH1, MAPT, RLN1, PLSCR1, CRLF3, PMCH, S100Z, IL10, LCN2, IL2RG, INHBC, IKBKG, GDF15, AGTR1, FCN2, DCD, IDO1, PLXNA4, GUCA2A, FABP6, PSMD10, TNFRSF8, ANGPTL6, GDF1, SERPIND1, TLR1, RXRG, NGF, NR4A2, CCK, IL1RN, PMP2, IL32, IL17D, PLXNA3, LIMS1, PGLYRP1, REG3G, LTB4R2, SEMG1, ENG, ANGPTL7, IFNA21, TYMP, FGF17, SOCS1, INSL6, CAMP, JAG1, PGC, BTK, PCSK1, CTSG, ACO1, HSPA8, IL18, ELAVL1, BPHL, SEMA3B, ADIPOQ, PTAFR, APLN, ACKR3, NR1H3, NR5A1, PGRMC2, NRG1, FLT1, FGF14, ERAP1, TAC1, MAP2K2, LEPR, TMSB4X, PF4V1, VEGFA, DEFA3, GDF10, KIR2DL3, HTR3A, DMBT1, CXCR5, LIF, IL18R1, TNFRSF1B, TMSB15B, SEMA5B, CD48, HLA-A, FLT4, CD1E, S100A7, CALR, EDN1, IRF1, BPIFB1, IFIH1, RARB, PTK2, HSPA1A, FGF7, WFDC2, SECTM1, FGA, NCR3, LILRB3, PAK4, TGFA, CXCR2, FGF5, HGF, HTR3B, AZU1, CALCRL, MLNR, FASLG, F2R, KLRC1, DES, NPR3, PRTN3, IL7R, PIK3R2, NUDT6, TNFRSF10D, CXCL16, INHBB, TAP1, SEMA6A, GALR3, VIP, CCL25, CXCL1, APOH, IL2RA, CCL23, GCGR, PIK3R3, CHIT1, ACKR1, DEFA1, TNC, S100A6, ROBO2, THPO, GREM2, AR, SEMA4G, GDF11, IL23R, IL17B, CHUK, MX2, FABP7, ECD, CCR9, RNASE3, OGN, IL3RA, OPRL1, GDF3, CD40LG, NTF3, IL12B, BCL3, EED, CSK, VEGFC, IFNW1, ALB, FABP5, PTGER1, TNFRSF13C, FIGNL2, RETN, EIF2AK2, PRLR, GDF7, PLXNB1, FGF16, RXRA, S100G, BIRC5, IRF9, RORB, NR5A2, IL31, IL6, ARRB1, FCGR2B, NR2E1, PRF1, CGA, IL10RB, BDNF, TNFRSF19, TNFRSF21, FGF22, CCL20, TLR8, VAV3, CD14, CKLF, FGFR1, ITGAV, NR2C2, CCR7, PLXND1, MPO, MASP1, CHP2, MUC4, ESR1, PPP4C, OGFR, TNFSF14, NRAS, CSF2, CRP, TNFRSF18, SEMA6C, NR1I3, CCR8, IL5RA, ROBO1, GNRHR, ADCYAP1R1, ULBP1, OSM, FGF18, NCR2, SERPINA3, S100A11, LECT2, IL4R, NRG4, B2M, SEMA3G, FURIN, PLXNB2, PDF, JAK2, ISG20, CORT, S100A12, S1PR1, CTSL, CCL14, STC1, APOBEC3F, TEC, FGF23, FGF1, CXCL2, PIK3CG, PTH1R, ICOS, ADM, PIK3R5, TNFRSF11A, TNFRSF12A, IL17RB, OXTR, LYN, IL16, SOS1, CXCL6, FGF10, EDN2, IL9R, RELB, GHSR, FGF9, BRAF, NFATC2, DEFA4, GDF9, HMGB1, MSTN, BMP7, MASP2, PLXNA1, XCR1, LCN15, ZAP70, TACR1, EDNRA, CDH1, LCN6, DUOX1, FCGR3A, ISG15, APOD, EPGN, SLPI, PLXNC1, CD28, FGR, BMPR2, MC4R, RAET1E, MPL, CCL21, NPR1, HNF4G, DDX17, HLA-B, CYSLTR2, LEFTY1, AP3B1, CD3D, XCL2, CCR1, AKT3, GALR2, BMP3, TXLNA, SCT, SLC10A2, S100A8, IFI30, ZYX, BTC, TMPRSS6, TFRC, NENF, TNFSF4, CCL4L2, GPER1, MAPK3, IL17C, CMTM4, CASP3, SHC2, CXCR1, IL18RAP, BMP8A, CCL19, OSMR, CXCL3, TNFSF18, CCL3, CTSB, KIR3DL3, ACKR4, LTB, PTPN11, CCL1, INS, ITK, IREB2, FGF21, PDGFC, LANCL1, CDK4, INHBA, C5AR2, CCL16, FPR1, S100P, HSP90AB1, NOX1, NDP, CGB7, IL17RC, DEFA1B, LMBR1, S100A3, NR1H2, ANGPT4, CDNF, CYSLTR1, SH3BP2, CCR3, IL36RN, HLA-G, CANX, CCL26, IFNG, HLA-E, TNFSF11, CCL7, ICAM1, PTN, ACVR2B, NFAT5, TKFC, SFTPA2, LGR5, S100A5, IL27, CTLA4, KRAS, FCER1G, CCL4, RAC2, PDGFRL, CX3CR1, ANGPTL4, ZC3HAV1L, PTGFR, KIR3DL1, SORT1, GREM1, FPR2, SEMA6D, AVPR1A, TRH, TNFRSF14, SCG2, GHRL, PIK3CB, EBI3, KCNH2, RBP2, CLDN4, CAT, DCK, CRIM1, QRFP, NR2C1, TG, IL20RA, PIK3CA, GMFG, TNFRSF10C, ARTN, PLAUR, CXCL9, S100A10, BMP10, TLR7, TNFRSF9, CCL17, IL5, IFNB1, CRLF2, MMP12, AMH, IL24, GNRH2, TFR2, PF4, LAT, MUC5AC, SAA1, VTN, VIPR2, MCHR1, CX3CL1, MAPK8, IRF7, AMHR2, PPBP, CTF1, ITGB2, SSTR2, IL19, BPI, CCL28, TGFB3, IL10RA, VCAM1, FCGRT, KIR2DS4, PDCD1, ADRB1, TBK1, GLP1R, GMFB, CSF2RB, RARA, GPR32, UMODL1, TNFRSF6B, AQP9, SHC4, KLRC2, PI15, XCL1, CCL8, CMTM5, TEK, CSF2RA, BMP2, NRP2, SEMA3A, AZGP1, MALT1, NPPB, NEDD4, GNAI1, OSTN, BLNK, HFE, IL31RA, ROBO3, IGF2R, NOX5, C3, LHCGR, HLA-C, KIR2DL4, AVPR1B, LGR6, SDC1, RBP7, HTR3E, SH2D1B, RASGRP3, IL7, PPARD, IL17RE, TRHR, PRLHR, ADRB2, C8G, APOBEC3A, IL26, TLR3, NR0B2, IL22RA1, ESM1, NR2F6, IL11, AGT, CCL15, ESRRB, TPT1, PSPN, RABEP1, HSPA1L, BPIFB2, C3AR1, GHRHR, EREG, FGF2, HRG, PENK, CNTFR, EDNRB, LCK, RAC3, INSR, NTF4, IL20, NFYA, ESRRG, BMP8B, SLURP1, NR3C1, S100A14, TNFSF10, ACTA1, OPRD1, ANGPTL1, CSH2, RBP4, ERAP2, ADIPOR1, TIE1, GFAP, NODAL, PROK1, CCL2, IL36R, ELANE, PSMD5, SPINK5, CCL3L3, NR1D2, GNLY, INHA, SLC29A3, NR0B1, CIITA, AGER, RLN3, OASL, AHNAK, FLT3LG, UCN, THRA, PSMD14, SOCS3, LGR4, IFNK, NCK1, IFITM1, SEMA3D, PTGER4, NAMPT, PROK2, CXCL5, PPP3CB, RORC, ULBP3, CXCR4, PLTP, RXFP1, IL1R1, TNFRSF13B, PAK2, PPIA, NOD2, OSGIN1, UTS2B, PI3, INSL5, CSPG5, STAB2, HMOX1, S100A2, LEP, CXCL14, IL2RB, BMPR1B, PTGDR2, RFX5, DEFA5, C5AR1, SEMA5A, SAA2, CRABP1, KIR2DL1, NR1I2

Column: DataSheet1.xlsx-Supplementary_Table_S11-Supplementary_Table_S11_Genes_in_the_AML-immune-specific_module_blue
Genes (244): CTSL, PTGS2, FAS, CMKLR1, RARA, TNFSF10, TNF, IL10RA, HMOX1, TANK, TMSB4X, EBI3, ITGB2, PLXNC1, PIK3CD, HCK, CCR3, HFE, IL17RE, CCL23, CMTM4, PRLR, GPR33, MARCO, TNFSF9, IL1R2, GDF1, CXCL17, DEFA1B, NFKBIA, TNFRSF1B, CCR5, INHA, FGR, TLR8, CD1B, TLR1, TMSB10, CORT, FPR1, SLC11A1, CXCR4, LYN, CAMP, S100A6, CCR1, LRP1, IL4R, FCGR3B, GMFG, CCRL2, SEMA4A, SRC, LTB4R2, LEP, TNFSF12, SORT1, CSF1R, CXCL10, TYMP, ACVR1B, GDF11, IL22RA2, SDC2, PIK3R5, TNFRSF10B, TSHR, TLR4, GNRHR, RHOA, FCGR2B, FPR2, OSGIN1, TNFSF8, PENK, ADM, TGFB3, CX3CR1, PTX3, AHNAK, IFNK, MLNR, PRKCA, S100A11, HTR3E, PTK2B, PLAUR, RLN3, TLR7, IFI30, RBP7, CD86, TNFRSF11A, NAMPT, NR4A1, MX2, GPER1, NFKBIZ, HBEGF, MDK, S100A8, IL6ST, MAP2K1, LCP2, CXCL11, IL27RA, IL31RA, FCER1G, JAK2, CSF2RA, NR4A2, TYROBP, TIE1, TNFAIP3, INHBC, SECTM1, CD1C, PRKCB, CD4, ACVRL1, IL17D, VIM, TNFRSF8, PPARG, RNASE2, OXTR, LYZ, HSPA1L, FOS, OLR1, TNFSF13B, GRB2, HSPA6, LILRB3, BCL10, PLXNB1, UNC93B1, IL17RA, SSTR2, TRHR, MUC4, ZC3HAV1L, TNFRSF10C, C5AR2, THBS1, GRN, OAS1, DES, IL27, TNFSF13, TMSB15B, GDF15, CD48, IL13RA1, ICAM1, OASL, PTGFR, AVPR1B, IGF1R, FGF17, LTB4R, IFNW1, FCGRT, IL10, BMP10, SHC3, CXCR2, S100A5, ITGAL, CD1D, CDC42, IRF5, CD1A, CYBB, RXRA, VAV1, IFNGR1, VAV2, CD209, CXCL16, CD1E, S100A12, BID, NRG1, IGF2R, IFNGR2, MICB, IL15, TK2, SDC4, DEFA1, VDR, CTSS, PLXNA2, TNFSF15, GNRH2, S100A10, CHP1, CCL3, SYK, C5AR1, CCL22, IL10RB, CXCL1, FCGR3A, AQP9, S100A9, S100P, CXCR1, COLEC12, MALT1, NRTN, TNFSF14, RBP4, PLXNB2, PTAFR, IL6R, C3, GBP2, PTPRC, PPARD, C3AR1, CMTM6, BPI, PAK1, RXFP2, RAC1, CELA1, TLR2, NOD2, RARB, INSL6, APOBEC3A, ORM1, CD14, DEFA4, SLIT1, VIPR1, SH3BP2, CTSB, MSR1, OPRD1, IL1RN, GDF7

Column: DataSheet1.xlsx-Supplementary_Table_S12-Supplementary_Table_S12_Genes_in_the_AML-immune-specific_module_red
Genes (60): MAP3K14, PCSK1, AZGP1, PTGER4, AVPR2, IL12RB1, IRF7, GCGR, JAG1, HLA-DRB1, HLA-DQA1, HLA-DMA, RASGRP3, NFKB1, HLA-DPA1, LCN8, TMPRSS6, MX1, FGFR3, PGLYRP4, ENDOU, HLA-DQA2, IL16, EDN3, GH1, TAP2, HLA-DOA, IRF9, CD40, PGC, TAP1, CMTM2, CD74, AREG, BLNK, TGFA, CYSLTR1, LGR4, CD79B, TNFRSF11B, HLA-DRA, ACKR3, CIITA, HLA-DPB1, RARG, IRF1, HLA-DMB, LCN6, HLA-DRB5, HLA-DQB1, PTGER3, PGF, HLA-F, RXFP1, BCL3, ROBO3, CCL25, PTH1R, LCN10, ENG

Column: DataSheet1.xlsx-Supplementary_Table_S14-Supplementary_Table_S14_Differentially_expressed_genes_DEGs_between_the_G1_and_G2_subgroups_in_the_TCGA_cohort
Genes (1603): FMO2, OSBP2, C2, SORCS2, CD300LB, CT45A3, RUNX1T1, OR14K1, SPARCL1, CT45A5, MYO16, OPLAH, TRPC6, PRR15, BTNL9, ADD2, FBXL7, SCNN1B, RAB7B, HNRNPLL, SIX3, IER3, PAX2, SMPDL3A, LIPM, AZGP1, TKTL1, CHIT1, IL2RA, HBG1, TPRG1, CPVL, MED12L, PGA4, MN1, KCNJ2, ZNF703, LHX6, RLN3, SGSH, UGT2B11, VCAM1, MYRFL, CHI3L1, AP1S2, KLF4, GOLGA8M, ABHD6, ARPP21, CHST15, NUDT16, ATP1B2, TREM1, SGMS2, MYOZ3, GLP2R, PPM1M, HOXA6, PLA2G4C, HAPLN4, ROBO1, RIPPLY3, ITGA7, IL1R2, MMP19, CLCN1, PAPPA, METTL24, SLC16A3, LDOC1, B3GALT5, EXT1, LRP1, DAND5, FFAR4, CYBB, SLC2A14, TBX15, THEM5, BOLL, TMEM176A, CALCRL, RYR1, HBA2, PILRA, PCDHB8, PI3, F5, EFNB3, SIGLEC1, ARHGAP5, UGGT2, PPP1R17, ALDH1A2, AMPH, TRH, FCGR2B, ZNF462, SIRPA, IGF2, KCNQ1, GUCY2C, ITGAX, B4GALNT1, HCRTR1, HRC, EGFLAM, ADH1A, CLEC1A, RXFP2, FAM20C, TYROBP, SIGLEC9, SLC25A47, TLL2, ASGR2, CREB5, C1QA, RBFOX3, PAWR, SATB2, POPDC1, FXYD1, NOG, MAFB, KCTD12, PRSS12, CFAP47, AMY1B, GSG1L, PTPRO, DUSP8, VMO1, CALHM3, AOAH, RAPH1, PBX3, C1orf21, PRR16, MCF2L, XK, MREG, COL21A1, ADAMTS4, CBX2, IGLON5, CT45A10, IL10RA, TRPM1, TRAT1, SLC22A1, NPBWR2, SAT1, PCK1, CCR1, THEMIS2, CPS1, MYOF, BMP3, SIGLEC10, COL8A1, CDH7, GLT1D1, ADCY1, RGS2, ADGRD2, GSTM3, GUCY1A2, S100A9, TNNT1, ARHGAP39, PLIN5, MYLK2, CNTFR, PCDHB7, ITGBL1, GIMAP1-GIMAP5, AGT, RARRES2, EFS, PRKCD, LHFPL1, SLC19A3, APOBEC3A, HS3ST2, OAS1, HPD, DUSP15, DNM1, PROZ, ADAM33, CPA5, MEI4, SHISA4, SPATS2L, SLC37A2, PLA2G1B, GATM, POU4F1, LIMCH1, CYP27C1, TACSTD2, CCND1, CPXM2, S100A6, TRIB1, SALL4, IKZF2, VANGL2, FCER1G, FOXF2, GABRG1, STAC3, KCNA7, SCART1, MYCL, NACC2, EYA1, PCDHB9, GNS, SLC8A1, CPZ, GXYLT2, CREG2, ST6GALNAC5, CLEC6A, SLC26A9, TMEM38A, CIMAP1C, GLI3, PCDH17, APOB, CCL18, PIRT, RTN1, UROC1, SIRPD, CPNE8, C3AR1, FMNL2, FAM110B, DLX5, GRID2IP, DCDC1, SNAP25, CXCL16, FBLN1, LDLR, ADORA3, GDA, GNA14, MEIKIN, SLC6A13, AK4, GALNT8, TWIST1, LIFR, PALM, DLEU7, RTL1, SLIT2, TMEM132C, CTAG2, SLC9A9, TMPRSS3, CYB5R2, NCF2, DTX4, PLCXD3, KIT, HK3, PLA2G4A, EXTL1, ANXA8, TINAGL1, GRK1, LYPD2, IL27, GABRR1, THSD4, FAM178B, CLCN4, PTAFR, EBF4, PKP3, CLDN5, FOLR2, CLSTN2, GPER1, CDH4, KCNK16, SERTAD4, SEMA3D, P2RX7, DOC2B, B4GALT6, HPGDS, COL3A1, CD68, NALCN, HSD17B14, STEAP4, TBX4, SLC16A2, DKK1, SEC14L6, KNDC1, POU2F2, DTNA, PGM5, HOXA2, STOX2, C1QTNF5, SUCLG2, SPATA31C1, EPHB2, RAB17, CES4A, UMODL1, CASKIN1, TBC1D9, ISLR, CD200R1, PNPLA1, SLC6A11, CLEC3B, ST8SIA1, CD177, SORT1, EVA1A, ESRP1, PODN, FOXI1, ST6GAL2, TRPV4, ADAMTS18, NLRP12, CCDC60, TMED7-TICAM2, CR2, CD163L1, PCOLCE2, PCDHB6, CAPN13, KCNC3, ACSL1, TLDC2, LRRC25, PKLR, FBLIM1, LAMA2, SULF2, BHLHE22, SORBS2, ADAMTS5, PCDHGB1, ABCC9, SCG5, DBNDD1, TLR5, KRT17, RAB24, ABCA8, C19orf33, TEKT2, MEST, TPO, CHRNA6, TNFSF11, LRRK2, COL14A1, CDH23, FCGR2C, IL1RN, WDR72, KCNS3, LBP, KCNH6, TNK1, CXADR, ZNF385D, AGRN, MCEMP1, PTGFR, UPP1, HR, CAV2, KLRG2, S100A12, GAL3ST1, PCSK9, GPR87, S100B, PRSS2, COMTD1, RNF212, CXCL14, RBM47, CPPED1, TNXB, SLCO5A1, POU3F3, PRLR, TMEM169, TMEM132A, SCN4B, AR, ANOS1, CLDN19, C5AR2, MLPH, DCN, COL11A1, NEBL, SNX24, SLC38A3, RSPH1, MAB21L3, NLRC4, PDK4, BCHE, ASTN1, SHOX2, GPC4, SPTA1, ETV7, AFF2, S100A10, FXYD3, MEIS1, LAMC3, RHCG, RCAN2, FBLN5, SNCG, LILRB4, CATSPER1, KCNE1, KRTAP29-1, TDRD12, EPCAM, LY96, FTH1, MFAP4, SECTM1, SLC22A3, BGN, SNX10, ART3, C1QC, BAG3, TAAR1, VWA2, ZNF385C, FLNC, EMX2, LRRC38, CCND2, CD300E, PTPRS, CTSS, SEC14L3, C11orf96, FAM167A, CADM1, CACNA2D2, NAP1L2, HOXB6, MPP7, ADAMTS15, ULBP2, SIX2, DUSP6, TBC1D8, RIN1, ITGB4, SMOC1, ADAM8, COL9A2, RSPO2, SCGB3A2, PHACTR3, HOXB5, HOXB3, HOXA10, SDC2, RPS6KA2, ZNF727, CHL1, B3GNT6, KCNJ15, A4GALT, SHD, COL12A1, SLC12A8, DDR2, MFSD2A, SEMA6B, ADAMDEC1, FCGBP, PCBP3, CARNS1, FCGR3A, CPE, RGPD2, HBB, SLC30A10, LPL, MYBPC1, TNNI3, CTSZ, CELA2A, CDC42EP3, TUBB4A, TRPM6, SEC16B, ERAS, EVI2A, NMNAT2, MT1G, OR13C3, MAN1A1, CD5L, ANKRD55, TJP1, CPEB1, FGR, PURG, GTSF1L, PCDHGB7, AQP8, IGFBP5, AADAT, PHLDA2, AGR2, GDNF, CATIP, HOXA9, ATP12A, SGIP1, SULT1C2, NPW, ENO4, NUDT10, LMNA, ARHGEF25, AQP1, VWC2L, VSTM2L, CACNA1C, KLHL33, SDK2, TYMP, CD200, PTK6, C5AR1, KRT7, MUC16, PCDHGA12, C9orf72, CTSD, BHMT2, GPR78, PCDHB5, HES4, ST18, KCNMA1, COL16A1, ANKRD22, C10orf105, ARHGAP29, C2CD4C, SYTL5, MSX1, HBE1, PTPRG, NICOL1, ZNF366, FAM135B, ANKRD18A, NPFFR1, CD96, ERBB4, ITGB2, GCHFR, CD207, ASCL4, EPB42, MPEG1, CORO2B, SERPINA1, APLN, ZSCAN23, NOTCH3, PLAG1, HOXC10, UCHL1, SMIM24, CYP8B1, COL1A1, PLOD2, CACNG4, MARCO, ANXA5, HIP1R, TF, WSCD1, NDST3, RHCE, GYPB, NFASC, CAMK1, MGARP, ARHGEF10L, KCNH8, CREB3L3, UNC80, CRIP1, IGLL1, ALDH3B2, PRELP, CTSE, PCDH15, LILRB2, VNN1, PRSS3, ESM1, HOXA7, FUT1, SELE, PTPN5, CHRD, LTBP2, MYT1L, GDF1, FHOD3, MOCOS, GLDN, C7, TDO2, DNAJC5B, PDE10A, SOX6, CXCL12, HOXC8, NBL1, FLVCR2, CALCA, MS4A6A, SLC4A1, CYP1B1, ABI3, TTLL2, ECE1, NEK10, ANTXR1, PLD3, SNAP91, THSD7A, ITGB6, ALDH1A3, RASAL1, ZMYND15, MS4A14, FAM110C, CLRN1, CCL22, GAA, OLIG2, PLEKHS1, LILRA6, ATP9A, MEGF9, TOX2, TMEM196, SLCO1C1, MOV10L1, SLCO1B3, PCSK5, SEMA6D, ARHGEF37, KRT2, SCPEP1, CYP26B1, CMA1, TRIM72, DGKI, TMEM125, CD300LD, TSLP, CXCR2, TP63, IGFBP2, TLE6, RNASE6, KLHL13, SSC5D, CDC42EP1, ADGRE3, NPAS3, SIRPB1, FNDC1, PLCH1, DAPL1, CTSL, SVOPL, HEPH, SAMD4A, TENM2, DRC11, AADACL2, TGM3, PDE4A, GNG4, MMP7, ADGRA2, NCF1, KCNH3, WNK3, SPARC, PCDHB12, HTR7, PTGIS, RAB31, TMEM252, AQP9, TMEFF1, ZNF705A, CLNK, DMC1, PTN, KLRC4, AKAP6, APOA2, IFI30, FER1L6, CTTN, FAM20A, CX3CR1, SLC14A1, HCK, FKBP10, TNFSF12-TNFSF13, OR52K1, NRCAM, PSAP, CES1, C1QL1, ACHE, SPDYC, NTNG2, KIF26A, NPL, ADAMTS9, ARHGEF16, ISL2, PRR23E, LMO1, GPC3, CFP, FGFR1, FCAR, PHKA1, MRAP2, LYNX1, NRBP2, MTTP, TRIM10, STEAP1, IL17RE, VDR, CTSW, SCUBE1, BDKRB2, TRPM3, BATF2, VAT1L, DDIT4L, WSCD2, FCGR2A, CXCL10, RPH3A, PELI3, MPO, SLC6A1, PRICKLE2, CXCR1, TMCC3, MUSTN1, C1QTNF4, ROR1, NMU, VSTM4, SLC2A4, GPBAR1, GABRD, LOXL4, TMT1B, GRHL3, SLC16A10, IL9R, SIX1, GRIK3, SIDT2, ASGR1, GPC6, THBS1, PTHLH, MYO5C, COL6A3, RND3, IGLL5, PNPLA3, SIGLEC8, HOXC6, ONECUT2, FCGR3B, IL5RA, VENTX, LILRA2, ARHGEF11, SHC2, NINJ1, TNFSF10, KCNT2, RASSF4, CCDC170, PRSS1, GLIPR2, SCN2B, GDPD4, CLEC7A, OR13C4, REN, CD276, EMILIN3, FGL2, C12orf42, GPR20, FREM1, B3GALT1, SLC9A3, SOWAHA, LILRA1, KEL, GRIN2B, CLDN23, MUC19, CYP19A1, SAMHD1, SYT17, UTF1, EMID1, RHOBTB3, SOCS2, CD300C, SERPINE1, FBN3, OR10H1, MYBPHL, EBF3, SPMIP8, COPZ2, PHEX, SLC11A1, SERINC2, CD93, PLBD1, PGC, SPAG17, MAST1, SIGLEC14, NFAM1, MYO18B, POU1F1, PCDHB16, RFESD, INSC, TUBB8, SLC2A12, PPP4R4, RASGRP4, SLC16A14, COTL1, SOD3, ADRA1D, FHAD1, BMP5, LILRB5, LGALS2, THY1, HOXB7, PLAC1, SLC28A3, BCL2A1, ARHGAP44, PLXNA4, HOXA5, CLEC14A, CACNA2D4, MS4A7, FGF13, SPOCK1, FCGR1A, LAMC1, DEFA4, DLL3, MST1, MAPK10, DTX1, ALAS2, MEFV, TCN2, TPST1, AVPR1A, C1orf162, PCDH18, AKNAD1, CD1D, BIRC7, YBX2, MS4A4E, ACTL8, FAM151B, FJX1, TBC1D12, CR1L, EPHA3, TRDN, RAB39A, CEBPB, ATP6V1B1, MS4A4A, GPT, TSKU, B4GALNT4, AGBL4, SOWAHC, IL34, BMP4, EFNB2, CHCHD10, FRAS1, DENND2A, ABCG2, CCDC74B, TDRD9, GYPE, BSND, CPM, PTGES, IL1R1, PNCK, IGFBP3, CAV1, AIM2, PLEC, ACR, PTPRJ, LIPH, SAMD5, BAALC, ABCB1, CXCL11, CTSV, GPR25, SERPING1, RUFY4, ANKRD34B, ELOVL3, ITGAM, IQSEC2, IL31RA, CTNND2, SPATA31E1, C3, RRAS, LPO, ASPA, CD163, LCNL1, ATP13A4, SPSB4, SIX4, ADAP1, IL10, RHBDL3, ITGA8, NHS, LEP, PTX4, SERPINA10, CST7, GSC, SYCE3, TLL1, GABRB2, KIAA0513, POF1B, BASP1, LST1, C1QTNF1, SEC14L4, ZNF503, CP, PELI1, MYO7A, KRT222, GJB6, ZBTB7B, ZNF626, GNG7, APP, ZFYVE9, TSPAN7, CDH6, CTSH, MLXIPL, DHRS3, KIF5A, ADAP2, PCDHGA4, CASR, GPR152, MXRA5, C1S, ZNF385A, MMEL1, ZFHX4, PRG3, MSR1, SHTN1, HHIP, NCR2, XKR7, IRX2, UNC5C, PROX1, TMEM176B, SLC30A8, LPAR4, BCL2L10, VSX1, GLI2, FRAT1, CYP2E1, BCL6, MRC2, CLDN6, TMEM63C, TFF3, HOXB8, CCR5, ACSBG1, CD86, FEZ1, FMOD, FPR2, TLR8, UGT3A1, SLC7A7, MMP13, TCIRG1, CLIP3, LY86, UNC119, LRRC2, AXL, CNN1, XKR3, SAMD11, THSD7B, MGAT4C, CLEC4A, STON1-GTF2A1L, SSTR2, PRRT4, EVC, COL15A1, ACSL6, EDN3, SPEG, KLK1, LURAP1L, DCT, KIR2DL4, GPR65, LGSN, RNF150, SLC22A14, CNIH3, UNC5A, CR1, SLC15A3, CRMP1, SYT8, AHSP, FN1, MNDA, C4BPA, ZNF578, GIMAP4, SLC35E4, S100A2, TRPM4, FAM174B, BEST3, NT5DC4, DACH1, GNGT2, GALNT13, STS, PNMA5, CFAP99, TNFRSF8, CFAP221, SLCO2A1, OR52K2, PHLDB2, IRX1, BMP2, CELA2B, ITIH5, GPX8, CASP1, VSIG4, SOX8, INHBB, NXNL1, MARK1, CLCNKA, CFB, SGSM1, EPB41L3, CAMK2N1, CERCAM, CT45A1, PAQR9, CLEC4E, LILRA5, IGF2R, S100A5, PRODH, SLC1A3, ABLIM3, IL13RA1, CASP5, HOXB1, CDKN1A, TMIE, ELANE, SLC24A4, TLR4, FCN1, CDA, EGF, IL40, ULBP1, CARD16, HOXB4, DCHS2, HOXD8, LRRC43, DHRS9, SYDE1, KLHL30, PALD1, HORMAD1, ITM2C, MFSD2B, HMGCLL1, CYP3A43, KRT13, MARVELD2, LRP4, LGALS3, RSPO1, SMO, CAMSAP2, IFIT1B, TFEB, ARHGAP24, NLGN4X, HOXA1, CLEC2L, RXRA, ULBP3, DOK2, EDNRA, TMEM170B, TLR7, HS3ST1, RPGRIP1, SEL1L2, HOXB9, ALDH3A1, YPEL4, DEFB1, NAMPT, LRRC28, DUSP9, FOLH1, LGI3, CCDC148, FOXF1, AK7, PCDHGC3, OXGR1, SEMA5B, PPP1R27, IFIT2, S100A11, VPREB1, HOXB2, HMOX1, FRMD6, PPARGC1A, SORCS1, GPR153, FOXC2, AADAC, CEP15, JPH4, RAB11FIP5, HOXA4, TXNDC2, COL1A2, MT1E, GSG1, OSBPL6, RBP7, MECOM, FBP1, IFNGR1, PID1, CRHR2, DOC2A, LIPN, ENPEP, CIMAP1B, ZNF90, TMEFF2, GRM4, RD3, PITX1, SRRM3, HOXC9, AMPD1, PGR, TRIM6, IGSF6, CD36, EDIL3, CYP2C18, LFNG, GLRB, IL33R, AGMO, SCIMP, FOLR3, LAYN, CDH11, MEIOB, FRG2C, SIGLEC12, SNURF, EPB41L1, WIPF3, PGA3, PCDHGA1, SLC7A3, MLNR, LY6H, NCKAP5, BCAN, CYP4F2, CYP27A1, CDKL4, FCAMR, TICAM2, CH25H, OTOF, RASL12, TNFAIP2, CARD14, ADAMTS2, STC2, MEGF10, ADM, LDLRAD3, PCDHGA11, TRIM63, CDO1, DNMT3L, INHBA, CAMK2N2, ORM1, SIGLEC7, CD101, HGF, NECAB2, PRDM7, PRR36, AMBP, GABRE, TULP2, SDC3, TNFSF15, SLC38A4, SLC6A8, SNAI2, ASPG, SASH1, TP53INP2, PDGFRL, SLC7A2, CCBE1, SVEP1, HLF, PGPEP1L, STX11, GYPA, MARCKS, THAP10, F12, OGDHL, EPHA2, PRKG2, OR13C9, CST3, CSF2RA, COL2A1, CCNJL, LAMB4, CD34, WDR86, PTCHD4, DYNAP, RAMP1, TKTL2, DMXL2, CCDC74A, NRP1, FAM47E, CGN, KCNJ8, SOX9, MRGPRF, SHANK1, MPZL2, TMEM200A, SLC46A2, NOD2, NTRK3, SLC13A5, CHGB, TMEM130, AUTS2, PTGDS, MISP, NNMT, AGTR1, CDH1, IL17RA, CCL1, HBA1, DKK2, METRNL, CDK15, CRISPLD2, PLA2G7, TRABD2B, COL27A1, GIMAP8, PDLIM3, SIGLEC11, GAPDHS, KCNK17, GYPC, S100A4, HS6ST3, FREM2, TMIGD2, TSPO2, GFRA3, CABP4, FAM13C, CSTA, GPR12, PKIB, TNFRSF1B, RTN4R, LHCGR, MAP3K6, STEAP2, SRGAP1, DNAAF3, HOXA11, DLL1, TNC, PDGFRA, MYT1, CPA3, ITM2A, PARD3, ADARB2, TMEM132D, ADGRE1, OLAH, SCG2, LMX1B, LYZ, ZNF704, PADI3, TMEM233, RGL3, LYVE1, WWC1, LPAR3, LILRB1, SAGE1, WNT7B, CCDC13, SLC16A6, IFNGR2, C16orf96, ADAMTS3, TIGAR, ANGPTL2, CCL23, NKAIN1, FBXO17, EGR4, ZNF676, ANXA2, ZNF608, CAPN2, HNMT, AP1S3, COLGALT2, CDH22, CD14, PPFIBP2, STK32B, NWD1, PI15, MVP, EGR2, APOE, LRG1, TNFSF12, AVPR1B, TBC1D2, MGP, GAD1, MAGEB17, NTN4, PCDH1, SLC10A2, TMEM89, OPALIN, CDKN2B, AJUBA, FFAR2, FLRT2, DLX1, COX6B2, UPB1, GIMAP1, C1QB, FA2H, CDCA7, KRT23, APOD, HSPB7, ASIC1, CD24, FGD2, SIGLEC16, FOXL1, SMCO4, PCDHGA3, CKM, CTSB, HOXA3, IL4I1, TCF23, ZBED2, SULT4A1, HIP1, AEBP1, NTRK2, CYTL1, IBSP, GJA1, SULT1A4, BNC1, CHST8, OTX1, PADI6, CYP46A1, PPFIA2, INA, DYSF, CACNA2D1, AGAP9, B3GNT3, USP6, TMTC1, CD70, RAG2, SKIDA1, PPIC, S1PR3, LYPD1, MPL, ARSI, GABRA2, FAM180B, GPR34, IL33, CD4, ADGRL3, P2RY13, ADRA2C, MGAT3, EPB41L4B, FPR1, SLC6A12, HPSE2, SOAT2, SLC43A2, MTUS2, HBM, C19orf38, ZNF595, SHANK2, COL4A2, ALOXE3, CAST, ST8SIA6, VNN2, SACK1F, GHR, L1TD1, PGA5, TSPAN13, PNLDC1, CDH26, PLD2, APBA1, TMEM26, CRACR2B, FMO3, PRKG1, ECHDC3, FGF14, RIN2, EBI3, M1AP, OASL, DAAM2, AIFM2, APOC2, IL22RA2, CNR1, RGS9BP, MAP1LC3A, CPN2, LILRB3, AIFM3, ALOX5AP, UGT3A2, KRT81, UBXN11, FLRT3, ADGRG6, ATRNL1, ZFR2, COL20A1, SPMAP2L, SYCP2, LAMA4, ABCC3, CYP2W1, SFTPD, PRND, GPR35, HSPA6, VCAN, FGD4, GRN, MAOB, OSTN, PRL, ZNF732, IGDCC4, ASS1, LGALS1, GLIS3, EGFR, S100A8, KIAA1217
